Paper: PMC6900598
Gene lists read by software from the paper's tables and supplementary files (Rummagene). Names were converted to human gene symbols, whatever the organism studied; row order is not kept.

Column: pnas.1912126116.sd07.xlsx-Dataset_S7-Dataset_S7_NanoString_nCounter_expression_results
Genes (770): NODAL, HDAC4, CTNNB1, FZD9, GNG12, SIX1, CACNA1C, BCL2L1, CACNA2D1, POLR2D, CALML3, GNAQ, GLI1, HSPA6, MET, THEM4, FASLG, SIN3A, PDGFRA, MAP3K8, FGF13, TLR2, SF3B1, PML, RAD50, CACNA1H, ITGA9, PTPRR, NFKB1, B2M, IL23R, ALKBH2, CDKN2C, RAC3, CACNA2D2, CASP10, DAXX, FGF20, NFKBIA, PDGFD, ITGB8, PIK3R4, HSPA2, GATA2, COL4A6, JAK3, PBX3, GLI3, ZNF346, CCNE2, TGFBR2, SKP2, PIK3R3, CSF2, NOS3, CASP3, PBRM1, HSP90B1, CCND3, KDM6A, SGK2, FGF22, ARMH3, E2F5, TCF7L1, CACNB2, IL15, IL7R, TGFB1, AFDN, RPS6KA6, POLD4, HDAC2, MAPK8IP2, RFC4, MAPK8, PROM1, FGF10, LEPR, RASGRF2, APH1B, MYC, SPRY2, RUNX1T1, JAK2, BMP4, CREBBP, CDKN1B, CIC, RPS27A, SETBP1, IL1R1, OSM, SFN, SRSF2, CDKN1A, BMPR1B, EZH2, MAML2, SMAD2, MAPK12, CACNA2D4, IL22RA1, PRKCG, JAK1, CAMK2B, MCM7, SFRP1, FCF1, BCL2A1, MPL, DDIT4, HNF1A, SHC4, USP39, TNC, JAG2, SOCS2, PRKCB, CACNA2D3, SFRP4, MAPK3, HDAC10, MYB, LAT, VPS33B, FOXO4, HDAC3, ZC3H14, VEGFC, FAS, RAD52, MTOR, ITGA2, SOS2, DUSP4, JAG1, TNN, FZD8, PLA2G4C, CALML5, NF1, RBM45, ALKBH3, NUPR1, ARID1A, FN1, ITGA3, CSF3R, CDC7, KDM5C, IL3RA, PAK3, PIK3CA, PRKX, CREB3L3, PIK3CD, TMPRSS2, PDGFRB, SP1, PPP2R2B, LAMA3, AKT1, STAG2, NRAS, TNR, TNF, MCM2, NSD3, BMP6, ENDOG, KITLG, WNT10B, EP300, SMC3, SMAD3, CCNO, FGF21, CUL1, RIN1, HELLS, MSH2, NOTCH1, RRAS2, BRIP1, ETS2, DLL1, ACVR2A, GPC4, ATR, EFNA5, IKBKB, IL1RAP, IL1R2, MAPK1, PRKDC, RAD21, BMP2, GNA11, TNFRSF10A, MAP3K13, GRIN2A, IL7, POLR2J, IBSP, DUSP8, MPO, NR4A1, PDGFC, MCM5, DNAJC14, MAPK9, KMT2C, WNT2, PLAT, BID, IGF1R, COL3A1, HDAC6, HPGD, FANCE, NOG, NUBP1, IL6R, TNFRSF10B, IL12RB2, TGFB3, GRIN2B, TNFAIP3, MYD88, NTHL1, KLF4, CNOT10, HHIP, CSF1R, STMN1, APC, BIRC3, PIK3R2, ITGB6, DDX50, BAIAP3, DDIT3, WNT7B, PLA2G4E, EFNA3, CCND1, FST, VEGFD, SOCS1, IFNG, PPP2R1A, PLCG2, IL2RA, DUSP2, PRKAR2B, AMMECR1L, PLA1A, SOCS3, BRCA2, CLCF1, WNT3, SHC2, TNFSF10, IL24, RUNX1, PAX8, PBX1, IGF1, BIRC7, PIAS1, PPP2CB, RHOA, GADD45G, IFNA2, RBX1, LIG4, CDC25C, RAC2, SETD2, NSD2, PDGFA, CRLF2, CD40, SMARCA4, FOS, LAMC3, ATRX, FLNA, RASA4, UBE2T, NCOR1, MLLT3, FZD7, MCM4, TCF3, MAD2L2, PPARG, CCNB1, DLL4, EFNA2, PLA2G10, PRKCA, TLX1, UTY, STAT3, SOST, COL11A2, CDC25A, DKK1, KAT2B, GNG4, FOSL1, PPP3CB, RPA3, MTMR14, PDGFB, CXCL8, LIF, RET, SPP1, PPP3R1, HMGA1, TIAM1, PRKACA, EDC3, PPP3CC, WNT2B, PRKAR1B, SHC1, PIK3R1, HDAC1, ID2, CDK6, PRKAA2, COMP, PTTG2, CACNG1, FZD3, AMER1, FZD10, EGFR, H3C8, CNTFR, FGF2, RXRG, AXIN2, GZMB, MAPK8IP1, TLR4, CREB3L1, MDM2, CDC6, LEF1, TSC1, HDAC5, FGF4, PPP2R2C, FGF7, WNT7A, NGFR, PITX2, PTPN5, UBB, MECOM, EIF4EBP1, COL5A1, MEN1, HOXA10, WNT4, BRAF, HGF, CCND2, CDK2, CYLD, IRS1, IDH2, ITGA7, E2F1, TBL1XR1, U2AF1, VEGFA, MAPK10, ARID2, BNIP3, LEFTY2, FAAP24, COL11A1, CHUK, PLA2G5, WNT5A, FUT8, SOX9, LAMA1, TLK2, TNFRSF10D, RAD51, HES5, TPO, FGFR2, ETV4, FGFR3, SMC1A, GRIN1, NOL7, ARNT2, NBN, AKT3, NFE2L2, CEBPE, SPRY1, GADD45B, MGMT, CD14, STAT4, CDC25B, XPA, HHEX, IL22RA2, TRIM39, POLE2, ETV7, POLR2H, COL2A1, MMP7, EGF, RELA, SLC4A1AP, RASGRF1, COL6A6, PTPN11, LAMB4, NKD1, IRAK2, COL24A1, PRLR, HES1, SYK, GRIA3, NR4A3, ALK, CEBPA, CACNB4, NASP, ID4, LAMB3, ARID1B, EPO, NTF3, WNT16, CACNA1G, IL13RA2, IL23A, CD19, JUN, PTCH1, PRL, HSPB1, POLB, HRAS, FGF17, PRMT8, DNMT1, CC2D1B, EIF2B4, MRM2, PPP3R2, COL4A5, HMGA2, FOXL2, IFNA7, CDK4, STAT1, MFNG, LEFTY1, PLA2G3, H3C10, IFNA17, PIK3R5, PLA2G4A, RELN, ANGPT1, IL10, FANCA, ZNF143, GNGT1, EFNA1, DLL3, BCL2, FANCL, NOTCH2, WT1, CHEK2, KMT2D, FGF6, CASP7, FGF3, SMO, PLD1, SMARCB1, PLCB1, CARD11, COL5A2, RASAL1, IL12A, SOX17, CDH1, XRCC4, HOXA9, CBL, PHF6, RB1, BDNF, PRKACB, EPOR, TGFB2, DTX4, ERCC2, TSHR, FGF12, H3-5, DUSP5, NF2, SMC1B, PLCE1, NTRK2, CDKN1C, LTBP1, PTCRA, COL1A1, FGF19, NSD1, FGF18, COL4A4, CHEK1, LAMC2, FANCB, SMAD4, GPATCH3, TTK, IGFBP3, ETV1, TCL1B, BAMBI, GDF6, WNT6, CSF3, RFC3, IL11RA, CACNG4, CREB3L4, PPARGC1A, RASGRP2, RPS6KA5, LAMA5, FLT3, CCR7, ATM, RNF43, IKBKG, ZNF384, COL27A1, MRPS5, MAP2K4, ITGB3, TET2, IL13, ZIC2, IL19, CASP8, MLF1, NUMBL, ITGB7, FZD2, TSPAN7, HDAC11, ACVR1C, FGF16, CCNA2, SAP130, COL1A2, CCNA1, DTX1, MAP3K12, TTC31, PIM1, NGF, CXXC4, NTRK1, HSPA1A, IL1A, SPRY4, GNG7, GADD45A, IL3, MMP3, SOS1, RAC1, KIT, PCK1, IDH1, ID1, DUSP6, DNMT3A, PCNA, CREB5, FEN1, CASP12, IL12B, MLH1, ABL1, AKT2, GNAS, PRPF38A, FGF8, DDB2, BAP1, FGF5, NFKBIZ, FLNC, GHR, ACAD9, IRAK3, THBS1, H3C2, FGF11, PTEN, WNT5B, PIK3CB, PAX3, LFNG, PRKAR2A, BRCA1, SMAD9, MDC1, PPP3CA, COL4A3, CAPN2, PKMYT1, MAPT, H3-3A, CDKN2D, GTF2H3, CCNB3, LIFR, AR, DKK4, HOXA11, CDC14B, ZBTB32, FUBP1, KRAS, PLA2G4F, WNT10A, ACVR1B, TP53, BCOR, LEP, FGFR1, H2AX, MAP2K1, PIK3CG, GRB2, SF3A3, IL2RB, GATA3, CDC14A, INHBB, TFDP1, ITGB4, POLD1, WIF1, CACNA1D, RASGRP1, MYCN, EYA1, FANCC, GSK3B, NOTCH3, CACNA1E, DTX3, DKK2, MAP3K5, CNOT4, PLCB4, FGFR4, TNFRSF10C, BMP7, BAD, FGF14, DUSP10, FANCF, PLA2G2A, MAP2K6, CDKN2B, MAP3K14, IL20RB, IL6, ITGA6, IL11, RAF1, MNAT1, PLAU, AMH, DHX16, NPM2, FLT1, IL20RA, INHBA, SUV39H2, ZBTB16, ZKSCAN5, FBXW7, TMUB2, FGF9, FANCG, MED12, BAX, GAS1, PAX5, IL5RA, MUTYH, IL1B, CASP9, ITGA8, VHL, CACNB3, ERCC3, AXIN1, FGF23, MAP3K1, CHAD, CBLC, NFATC1, PRKACG, AGK, CACNG6, FGF1, GATA1, ERCC6, MAP2K2, CDKN2A, THBS4, SPOP, SHC3, CCNE1, SIRT4, TSLP, WEE1, BMP8A, TRAF7, SKP1, SSX1, MMP9, CALML6, MSH6, LRP2, BMP5, PRDM1, SFRP2, PAK5, ERBB2, ASXL1, COG7, NPM1, MAP3K20, PGF, WNT11, STK11, EPHA2
